Paper: PMC8969661
Source: Rummagene, which extracts columns of genes from supplementary tables. Genes are given as human symbols even where the study used another organism, and not in the table's order.

Column: DataSheet1.docx-1-Target_gene
Caption: Click here for additional data file
Genes (5): IL4R IL6R GAPDH IL5RA IL13RA1

Column: DataSheet2.xlsx-List_of_genes-Unnamed_2; DataSheet2.xlsx-List_of_genes-Unnamed_6
Caption: Click here for additional data file
Genes (2237): ARG2 CHD2 RBM7 OPA3 SLC25A18 SMAP1 NIPSNAP3B CTDSPL ATP23 GRPEL2 ESYT2 VANGL1 SNRNP48 PPP2R5D TMEM248 ABCC4 C1S CLMB TCP11L2 CERT1 ARHGAP44 SEC14L2 VPS26B FKBP9 PPP1R10 EBP UBE2Q2 STAT3 SMOC2 LAMA3 TMEM184B TMEM263 SEMA4D NIBAN2 ICA1 CLDN11 EPHA2 RALY PDLIM1 ARHGAP45 YEATS2 CSPG4 HIBADH RPL21 ERCC1 SPARC NIFK SLC35E1 TCAF1 DDX51 PPP2CB PSG2 NCS1 DENND2B PDRG1 PABPC3 CALU CHST9 FGFR4 ADGRF1 ARMCX1 ZNF571 RIN2 FZD7 MEAK7 SEMA4C LNPK C2CD2L PTPRG A2ML1 KDM3A MAP4K5 CCDC43 SNX5 PFDN2 DYNC1I2 NHLRC2 CPNE9 RUNX1 MMP14 PRR15L YPEL4 GIN1 SGCE COL17A1 SIRT4 DUSP14 FUT3 AVPI1 CDH26 COPS2 RNF39 AFAP1 ZNF544 B3GALNT2 MAGEH1 NRM MAPK13 AIMP1 ZNF10 BTN3A3 ZNF688 LNX1 FAM91A1 WAPL CLEC2D ESD DLD UBE4B CYGB DCBLD1 UNC5C SERTAD3 EMC4 MYO5A AGL PAIP2 WWP2 SLC44A4 RMC1 NUDT13 RSRC2 AMOTL2 HIPK2 LIN52 WDR20 SHB EDNRA CCNI MTMR9 CCDC169 TAPBP KBTBD6 MTURN RUNDC1 CPNE3 CCT8 CA12 SYNRG PLP2 ATF2 PRDX2 SRSF7 ERICH5 PALS1 ASRGL1 LRATD2 FMNL1 MBTPS1 C1orf52 TNS4 SEC22C MRPS22 MAPKAPK2 PCDH20 GAL RBM48 SMYD3 IVNS1ABP HK1 UBE2D3 WDR91 CDKN1C ZGLP1 MED13 CPEB4 LBHD1 TRIM65 KDM7A MAPK1IP1L IGFN1 CDH13 SLC2A4 RBM24 UXS1 ACAD9 ZUP1 MNAT1 SEMA3F RCC1L WWC1 KRT78 TBC1D22B PNISR SCYL1 IL17RA TBC1D10A PLOD2 ORC5 COX20 PAPOLG SMPDL3B LARP4B CNST BRAP PSPC1 EFCAB14 LHFPL2 UCN2 SLC2A3 CMC4 CPEB1 CAV2 AFAP1L2 SYT13 NUDT4 PPT1 SP100 ATG14 BID TUBB KISS1R EFNB2 FUT6 DNAAF2 NIPBL SLC25A25 PITPNM1 ILRUN COMMD2 RGS16 STXBP6 PRKCQ LRRC14 ZFAND5 VPS37A RAI14 LCE1E PGM1 PLEK2 ST7 GPR173 FAM120AOS CEP131 IFT140 MOCS2 SERPINI1 PRPSAP1 CD84 MAGEC2 DYNC1H1 SH3BP5 CWC27 MED14 BNIP1 UFSP2 IFT46 AOC2 EMC6 SAMD8 RNF114 STRBP PTPRF SHMT1 GRIK2 ITGB7 TGFBR1 SAMD15 PGGT1B PADI1 TCEA2 SLC45A3 GADD45A RSPRY1 PPP5C GLT8D1 NLGN1 SLC2A11 ACTN4 PPP4R3B RCE1 SGPP2 PSME3 SMIM26 FNIP1 MAP1B SLC7A14 LUZP1 LOXL4 EEF2K COL7A1 NEDD9 WAC SFTA2 RPAP2 CUL4A RDX RPF1 EPHB4 PCNX1 VTI1A DNAJC6 PARN DPY19L3 SLC27A2 C8orf33 CERS5 PSMD7 AFP HINT3 TRIM62 DDIT3 FHDC1 ZNF234 ADGRG6 DMD E2F5 MUC20 CHMP5 PPARD MYH9 GRAMD1C C8orf76 USP47 TMX4 PHKB TGIF1 FSD1L GPR82 TARS1 FA2H GLRX3 TSLIG2 AK7 MED23 ABHD5 KDM2A KLHL27 EPC1 HERC6 SDE2 ARL6IP5 CHUK LCOR NUP58 VILL TOX4 ACTG1 LPP CGRRF1 SPAG9 DNM1L NR1H2 KHNYN NPRL2 COL18A1 ATXN10 CCDC6 BCL2L13 SLU7 IRX1 KIAA1958 TMBIM6 B3GAT2 GTF2H5 LST1 DOCK5 HCN2 BRD8 TSPAN9 NAGA ITGA2B E2F4 MYLK RBM39 SGMS2 RBM26 PEAK1 TTC9C APPBP2 AP3S1 ADIPOR1 METTL25B ADAT1 CHMP4C TMEM237 CKAP4 BBS2 RNF145 INPP4B AK8 EXPH5 AP1M2 CDC42BPA SELENOI LPGAT1 VMA22 RSL24D1 PSMB7 ZNF212 LANCL1 TCFL5 COPA RUBCN ROBO1 LAMB1 CDV3 TMEM181 CUL3 MAB21L4 IMMT ATF3 C22orf39 TMEM33 RAB3GAP2 MPZL1 CRCT1 SRGAP3 ARHGAP30 APOOL ZNF318 HEG1 NT5DC1 RPP25 RTKN EIF2B4 JTB HMG20A DSE MIDEAS CASP10 DRC11 CDKL3 PABPC1 TTI2 RPS23 SLC22A8 DENND5B NSUN7 CAV1 STYX RARG TNFAIP1 MDM2 SDK2 CD47 EIF1B PWWP3B USF3 DEGS1 SRP72 LASP1 LACTB ITGA5 ATP6V0C SYNGR1 ATM ZNF385B C12orf42 GNA12 MRPL12 C11orf58 IER2 GRB7 CLMN RMND5B PKM DBP TMCO5A B4GAT1 SLIT2 UBQLN1 GPAT3 BACE1 ARMCX2 CCDC50 CELF1 GTPBP1 CLSTN1 OVOL1 KDELR3 AACS CLDN12 TSEN34 RORA TSHZ3 CD46 MAP2 PLCG1 CCNL1 TRIM38 SIGIRR RPL12 ITGB4 LIF CSNK2A1 NKAP LFNG HPGD CYB5R2 HNRNPR NAPG SPECC1L MAP4K4 NIPSNAP1 WRAP73 TRIP11 TMED10 INF2 MYNN ZNF746 ADH5 RRAGA LRRC27 PSME4 ALG13 ITPKC MAGED1 LDLRAP1 NUP50 EZR ACBD5 RHOBTB2 CDK2AP1 CA11 NCOR2 GTF3C3 KIAA1217 RPS17 FEZ1 RTF1 MRTFA GPR161 QNG1 EXT2 SLC46A1 SLC44A2 RBM47 YY1 MRPL58 TGFB1I1 ATG13 STX16 KRT80 CDKN2AIP ZC3H15 EBF3 BBLN UPF3B DAB2IP SDC4 HLA-G ILDR1 ANKRD13C POGLUT1 LMLN CHD1 PRSS27 FAM110C COL6A1 LTO1 DZIP1L SDCCAG8 PAPSS2 SYT9 CRLF3 RDH13 LRRFIP1 PAX9 GINS3 INTS6L CDYL PABPC4 CDKN1A PRSS23 IGF2BP3 PABIR1 EFNB3 PPT2 BMP1 TBC1D23 DRC9 DDI2 E2F2 FNDC3B CACNB4 PARD6B PEX19 ANXA1 SULT1A1 SLC39A8 LZIC LTBP3 SH3PXD2A MICAL2 MET IL1RN MYOF LYRM1 LYNX1 SLC37A3 TAF10 PCYOX1 CKAP2 FBLN1 AP2M1 FBXO3 NSUN3 SAR1A ARID5B CNTD1 EXT1 ATXN3 SLC25A24 TOR1AIP2 RAB11FIP1 SNX30 TCTN1 GRAMD1A SLC39A14 SYNPO2 TBC1D30 IRX4 CNOT1 ALOXE3 RBM42 LGALS3BP MAP3K13 EAPP GALNT10 TXNDC12 ERG28 MIS12 IQCB1 MDFI AHNAK2 CYP51A1 LPXN TMEM44 XPO7 ST8SIA3 ACTB MLLT1 HMGCS1 ZNF217 SIX3 PAPSS1 FCRL2 CNPY3 TYW5 LGALS1 HERC1 RTF2 UQCR11 ZBTB8A PGM5 FN1 BIVM PAXBP1 DNAJC5G CITED2 EPG5 SUZ12 CST6 CDC42EP3 ACAA2 LITAF HTRA1 CAPRIN1 IL7R HIVEP2 GET4 LRRC8B ATP2C1 IFFO2 TCEAL3 NPHP4 EPC2 MYH2 ELP3 CDH3 OSER1 KCNJ3 ELF5 GLB1L2 TAX1BP3 INPP5K INHBA LAMB2 PARD6G COPZ1 P4HA2 FEM1C ETNK1 MAP3K8 PFDN4 COL4A1 PRELID3B CEP97 P4HB OSMR TMEM158 ARHGAP20 IFT22 MC5R USP6NL GADD45B SLC8A1 MYO6 SLC16A1 LTBR DCAF6 TNXB TWSG1 AP1AR TCEANC PRSS8 SPANXB1 TBCA NRTN LOXL2 PARVA SFTPC ACAP2 KANSL1 HKDC1 TAL2 ZFP36L2 IFRD1 FCHSD2 DNAH10 RYBP NR4A2 ZNF839 TTYH1 ANKRD49 ZRANB2 PCMT1 KIFAP3 PTGR3 METTL16 PCSK9 RAD23B TLE5 DGKE STX17 ANXA9 RERE RGS13 ECI2 BRAF GABPA KCTD13 TIMM44 MLLT11 NUDT11 MYH10 CELF4 PLAC8L1 SUPT4H1 TRAPPC8 SLC60A1 SVIP TASOR CYP2S1 GPANK1 RSRC1 CCDC197 MAFG KATNBL1 PGCKA1 ZNRF1 ARHGEF7 FGF13 TMEM192 JAZF1 TNFRSF21 MPZL3 NIN LMTK2 SYF2 VIM DGKA PPP1CB NLRC5 DNAH1 CCN6 DAB2 P4HTM PLPP5 SLC1A3 VWDE PTGFRN STK3 MAP3K6 RNF6 MLF1 YTHDC1 PDGFA ZNF830 EEIG2 IST1 FRMD6 SNX20 MB STING1 INO80D PIM1 CEP63 YOD1 FOXA1 SPATA18 ULBP2 CSRNP1 NAT8 ORAI3 SLC35F2 CYBC1 HORMAD1 TMEM131 DPF3 INKA1 ATP6V0B KHDC4 ZFAND2A SPATA13 GLYAT RBFOX2 CDK6 RAB22A SKP1 ATG101 SMARCA1 TBC1D16 UCKL1 SNAI2 CPEB3 GHITM PCLO ATP5MJ KRT14 AKIP1 PDK3 ZDHHC20 RND3 NAA25 BANP LCA5 OTUD4 H2BC11 WIPI1 HMGCR PDCD2 ACAT1 DDX52 ITCH TBC1D5 N4BP1 MCAM ZNF398 CIAO2B PMEPA1 RAC2 GSDME SLC12A7 ORC4 SLC44A1 MRPL47 TNIK KLK6 POLR3E PHACTR3 MAU2 SLC39A10 TPM1 TTL ARL4C TRIM37 SOS1 STAG2 TBC1D15 FLNB NPY1R PXMP2 VDR ASB7 RFXANK ARL5B RBM34 TUSC2 CREBBP ANKRD10 ZNF467 CDC73 CLTRN RNASE7 FADD CPEB2 PPM1D LIPA CHKA EPS8L1 TNS3 RXFP1 VPS45 NABP1 ELF3 TOP1 TLK2 PREP MRM3 MRC2 IKZF5 CD200R1 SIRT1 PDIA5 CYP26B1 SPTLC2 PPCDC APBB2 NR1D2 SLC27A1 USP42 RPS6KB1 FDPS LARP4 CYP7B1 DCTN1 NTM TEAD1 PKIB GCNT1 MGAT4A TUBB3 WDR35 SENP8 OGA PRICKLE2 MMADHC C1orf174 SIPA1L3 RLF ZNF777 MRPL46 HARS2 SLC2A4RG ADIRF UBR2 PIP5K1A TXNL1 PLD6 ZNF317 RFX3 DNAL1 AGGF1 ZNF793 LSS SOBP ANKRD26 MOB3B PPA1 JADE1 SS18 CAND1 SLC35F3 FDX2 FERMT1 CPSF6 PIK3CD FAM221A TBCE OTUB2 CTNNBIP1 GPX8 NUMBL PNMA2 TUSC1 ATP6V1C1 TRIP12 OR2K2 CLCN4 VAV2 ARSK FHIP2B MAGIX CDK16 PLEKHF1 AK4 ZMIZ2 IFT122 ALKBH7 CDKN1B SH2D4A CAVIN3 ABAT COPG1 P2RY2 CFDP1 GPKOW CRYM XRN1 LPCAT4 TTC17 IQCF1 TTLL7 BACH2 SPACA6 RANBP10 ABHD4 TMEM161B GAB1 CAVIN1 ZMAT2 RBM4 C6orf15 ENSA GGA2 SSPN SPHKAP CDC50A ARFGAP3 KISS1 VAPA SC5D FRAT2 GH2 PLOD1 HAS3 COL12A1 CRTAP PYGL GPATCH1 ZNF157 MCTS1 TMEM106B TREM2 LYRM7 MRPS15 FYRD1 CNTNAP3 ZNF710 COXFA4L3 LIPH TM9SF3 PNRC2 UTRN ACHE PXN PCYT1A TXNDC15 CLIP2 COL4A4 PPP4R1 ABRAXAS2 NDUFAF2 EZHIP ZNF473 IQSEC3 MACC1 SCG5 PFKFB2 FEM1A LIX1L TTC23L C16orf89 FLI1 DIPK1B TGFBR3 KLC1 MRPS35 MUC4 CRTAC1 MIER3 LMNA MAFK CAP2 FBXL2 HERC2 PPIA ZFP36 PSTPIP2 GALNT2 JMJD1C CHAC1 DHPS PLEKHB2 RFX5 PLAT KLF7 TIA1 FRAT1 PPTC7 CD44 ACVR1B SP110 EIF1 CAMK2N2 ZNF641 RUFY2 TNFSF10 PPP1R2 WDR73 POLG SLC2A1 SFRP1 TUBD1 YY1AP1 TEAD2 AKIRIN2 RPL24 OTUD5 COL2A1 ELF1 NUAK1 DCUN1D3 HSPA14 MCTP2 RMND5A SEC23A MRPS30 ZDHHC13 P3H1 SERF2 TACR1 TIAM1 MOK TDP2 GPRASP3 GAPDH C6orf136 STEEP1 DENND2C SFXN3 GLUL NRXN1 SNX29 ZFP69 PATZ1 PTPN14 POLR2A AIRIM SMIM3 PDLIM4 SHANK2 FHOD1 TMEM151B LY86 IDS KLHDC10 FAM162A PANK4 POC5 CLCN5 SCPEP1 SRGN SNX8 DYNLT5 TSPAN12 GOLGA3 ANKRD50 MAPK9 COL4A2 RMDN3 EXOC6 SESTD1 SLC26A11 ZNF780B PROSER1 RNF103 ELAVL2 GCLC UNKL PHF8 CHD1L RGS3 ACTN1 GPR68 GM2A RALGPS2 SIRT5 SYNPO2L REEP5 TIMP3 DIXDC1 MMAB CD276 GTF2A2 NPTN HCN4 HUWE1 SLC39A1 USP9X DIP2A PMAIP1 ITPR2 DENND5A RCHY1 PIGX PALLD SQLE GPRIN2 DNAJC16 G3BP2 RAD1 EPB41L5 ZFR HSPA12A CRIP2 ST3GAL2 PCIF1 KIZ BRD3 POLR2J NAV1 FAM161A RASGRP2 LIMK1 ABHD13 ZNF79 ZBED1 DLG5 NAGS NFKBIB ARID4B FBXO28 HERC4 PPP1R11 CWC22 MAPRE2 TNPO1 PIGL SCGB3A1 SRSF8 OVOL2 ABRAXAS1 ATP10D CA4 KIAA1586 UROS SENP5 TEX15 LIMS1 IKBIP SPATA7 BLVRA IFT81 NKAIN3 EZH1 FTO KLF3 STIMATE NBR1 GSK3B GTF2IRD1 ANAPC16 HOXA11 FOXG1 DIO2 RNF7 USP53 POLR1C RHOF GPR160 SGSM2 POMGNT1 VCL TMPRSS11B MUC16 PLXNA1 UBE2B SCAMP2 TMEM255A TENM2 CFAP53 RBMS3 ATL1 CNPY4 YME1L1 IGDCC4 TIMM29 MIPOL1 DKK3 HIVEP3 MRGPRX2 DNAJB4 RHOD THY1 CFH SARNP FBN1 GIPC1 GLS2 DPF2 JARID2 STK24 HTR2B C6orf89 TWF2 ZFAND6 EHD2 QTRT2 TBC1D8B CD109 SPG7 PPP1R15B GDAP2 ERF ANO1 RPS16 GKAP1 MBD1 EID1 KCNJ15 CDK14 DHFR2 HADH C3orf62 KCTD2 AK9 LMO7 GPSM1 ADAMTS20 KCNK1 ADPRH GALE TRAPPC13 MLLT10 PSD3 PPP1R1C APOA2 PPM1A ZNF554 GLCCI1 WNT5A SLC16A2 ZNF423 LAMC1 ZZEF1 RAB13 PTBP3 RPL30 TBC1D19 PDE4D HGSNAT ACER3 MIER1 DCP1A COBLL1 SANBR CEP43 WWTR1 TMEM170A C15orf62 WDFY1 IGHMBP2 FBXO34 SERPINE2 SPATA20 TF PTGS2 MFSD2A AFG2B LOXL1 ATXN2L RPRD2 PPP4R4 TCF7L2 WASL VGLL1 TM6SF1 AURKAIP1 FLCN C20orf203 DNAJC8 DAGLB MAVS ABTB2 MITF VAC14 RND1 SPATA9 KCNQ1 JAG1 UBE2H S1PR2 ALKBH5 CPS1 PIK3R2 MYORG GOLT1A TFPI KPNA6 THRB ZER1 RABL3 ANKRD65 PPP2CA GFOD1 CEP76 TAF1D CMYA5 CLIP4 USP30 CLDN7 HEATR5A ELFN2 CEP15 PRMT5 EVL TRIO CR1 SCYL3 PAMR1 CFAP251 ITGA6 ZNF384 RCAN3 SLCO4A1 CHD9 RGMB NR3C2 THBS1 CLCA2 DPH3 RMDN1 IL18BP DUSP1 BDKRB2 LONRF3 TRIM23 FKTN ARL3 HECTD1 CLCA1 NDRG1 ATG5 PDE8A RASSF5 GARIN4 PRKACA CETN2 TTC3 CALCB PWWP2A RPRD1A COG7 PAK6 SMTN LMO2 BLTP3A CLIC6 LHFPL6 C11orf68 NUFIP2 DNAJC5 CELSR1 CLPX ALDH7A1 FES PLRG1 SLC7A6OS FBXL20 NOL6 HSPA2 TRIM33 NACC2 PFKFB4 GOLIM4 LCN12 NCKAP1 RALGPS1 ZNF207 BRD3OS MUSK AMOTL1 AP3M1 ANKHD1 GPI C10orf88 C3 HSBP1L1 ZNF608 RAB5A ELF4 THAP2 ITSN2 TRIM50 CDC16 YWHAB MSMO1 H6PD GNPAT BCAP29 ZRANB1 MINDY2 SLC51A FAM20B ADAMDEC1 MISP NAP1L1 FZD1 GMEB2 AAMDC DNM2 APBA2 GDPD5 IFT80 ZNF426 ANXA11 MPIG6B RBX1 MTERF2 PKD2 GDF15 SEMA4B UBE2E1 FAM229B SLC4A1AP FOXO3 RIOK3 CCNYL1 TAF9 TIPE1 C12orf57 USP31 INSIG1 PRMT2 MAEA LDAH ZNF837 POPDC1 ACKR3 CNBP DHCR24 RBBP6 PIK3AP1 PHIP GALNT1 ALDH4A1 FAM168A TRAM2 MICAL1 TRIM6 ZNHIT6 REX1BD EGLN3 RPL6 NAA35 NDUFAF5 CALM3 IDI1 C2orf42 DNAJC18 EIF2S3 SSR1 VPS13C MOSPD1 SIKE1 EFEMP2 ITGB6 EAF1 MICALL2 BBS9 RNGTT ATOSA API5 CDS1 CYP1A2 AP1S3 KATNAL1 PPP3CA MESP1 SEH1L NDUFA7 CCDC8 SLC19A2 MZF1 PTK7 C10orf90 MRTFB OGFR NALF2 ADGRL1 SHC1 DNAJC21 ZNF638 CMTM8 ARHGDIB MROH1 SLIT1 EIF3J NDRG3 FBXO42 JAM3 TAF2 FSCN1 ZNF148 CYP3A5 AVIL MAN1B1 MCC STAT2 USP22 SMIM5 NOD1 AFTPH ORMDL1 SQSTM1 CALD1 SNAI3 STX18 MMP15 MYO9A UGP2 CREBRF ULK2 WDR26 REPIN1 STX19 STX6 JMY SLC4A11 GBP3 ARHGAP42 CROT MTPAP PDPN NCOA3 MIX23 NSMAF POPDC3 USP14 RBM41 C5orf58 FAM114A1 USP48 KIF13B ATE1 AP5B1 KAT5 DCAF10 LAPTM4B SETMAR CHST3 ZBTB38 GABRA4 PIGS ALG8 AP5M1 PAK1 DEPP1 CDC14B MKLN1 CEACAM1 HAPSTR1 NOP56 STAG1 RAG1 GAB2 ANKS6 GJB2 RPE PRSS22 SLC30A1 ARIH1 KANK4 MTF2 MOB1A IKBKB GPBP1 C1orf116 DOCK7 HNMT SLC39A6 TPST1 PDHX PDSS2 ETV1 ZNF35 SERGEF PPP1R13L EPHB3 GPC1 TMF1 EVI5 ATP2B1 EME2 PDE1A RECQL NDST1 PPP2R2A ACP5 RB1CC1 H4C8 POU3F2 MSMB MAP4 IFNGR2 FAT2 MYO1B DLG3 SNRPN SLC26A2 RHOJ THSD4 DUOXA2 RAB1A NWD2 GATAD2B SERPINB2 USB1 B4GALT7 LARP1B S100A16 GPALPP1 ASPH P3H2 RBM10 SNX7 CFHR2 ZNF90 ADAM19 ZDHHC21 IL4R MAN2A2 SAP30L RSU1 COL4A5 CREB3L2 FOXP2 EVC ASTN1 USP38 SRSF11 JAG2 EPM2AIP1 TCF7L1 PPM1H RTL8C GNB4 SEMA6A IRF2BPL CMAS UQCRC2 BCKDHB PRRC1 GSTT2 ALDH6A1 TRAK1 MLX MTR RGS10 GJC1 RGS5 PPP6C DDHD2 PPFIBP1 TAF8 B3GALT6 CD96 SORL1 ITSN1 ATP11C MSRB3 CREBZF KAT8 C6orf132 PLEC NODAL TMPRSS11E PHACTR4 SCAND3 ZYX ELOA MAL NCBP2AS2 DNAJA2 XYLT2 PHTF1 TMEM41A HES1 RPL28 EHF MED6 RANBP9 IL33R GNPTAB CEP126 SIRPA ZCCHC24 DUSP5 ARPC1B RBM12 TRIM61 FCHO2 GARNL3 HDLBP GFPT1 RASD1 NRP1 TPGS2 AUTS2 ITGA3 EGFR VPS11 NAA30 SMIM7 ANGEL1 EMB FOXJ2 RBM3 KDELR2 MSRB2 ZDHHC7 EIF3D CBR4 STK17B HOOK1 EMP3 STMP1 SLC35F6 COL16A1 ZXDB TTC9 UBE3A ACO1 MAML2 HMGA1 GALC AP2B1 PVR ROR1 IGSF22 CLDN15 MTAP ANTXR1 LRFN1 IDH1 HYAL3 CHST11 IGF2BP2 TECPR2 PTHLH FGF2 ITGB8 PRELID1 CHST12 DHCR7 PDGFC EIF2B2 MERTK PAFAH1B1 PGAP3 OXSR1 GPR39 NAALADL2 COBL SPNS2 IER5 CIART CSNK1G2 RPLP2 TIMM8B NLRP10 RAI1 GNS ACSL4 FBXO9 CHIC2 ZSCAN16 PTPN21 TBC1D2B FKBP4 MSX2 PCTP GLP1R TRD PML ZCCHC10 IL6R EYA4 VSIG10 NDUFA6 H2AC11 NCOA7 RASGEF1B ZNF404 RSPH3 RAB4A FXR2 PDE7A ODR4 LEPR CYB5B PDZD8 C5orf15 SLCO1A2 ANKRD13A DND1 LAMA2 BROX FAM120B TP63 COQ9 CADPS NKX2-1 PEX13 CDK19 NEFH PHF11 TSPAN5 TFAP2A NBPF10 YRDC FLNA KLHL23 TSPYL4 MAGI2 C21orf58 SRPK1 MED31 RRBP1 ENTPD4 GNAI3 YIPF6 FBXO38 CDC42SE1 STON2 ABCC10 AMIGO2 ANXA6 S1PR3 FRYL RPS6KA1 NSDHL KLF13 AIDA RNF40 NISCH RNF187 BNC1 CCM2 CXCL17 EYA3 MED11 ICAM2 STX2 PRICKLE1 RTEL1 UQCC1 RAB3GAP1 LARGE2 STRN FARP1 KDELR1 ZNF548 NEK6 HNRNPA0 ATAD1 GPR153 ATG9B TOX3 TOP3B GIT2 SOX10 CLDN4 QKI ARHGEF12 KMT2C GAS2L1 IL13RA1 COL5A2 BCKDK RNF169 MFSD6 DEDD2 TMEM38B CACNA1C OXR1 PTH2R CYFIP2 ARK2N DEPDC7 BPI GGTLC2 KLHDC3 USF2 ACLY SMR3B EXOC2 KRT40 BRWD1 PCM1 OPTN LCE3D COMMD10 S100A2 TRMO STEAP4 ABHD17C MORF4L1 ZNF644 DR1 GUCA1B DCUN1D1 FYB1 VAMP1 MRPL45 TAB3 MMD NIPAL1 GSE1 RPL13 TMEM80 ZNF687 VASN NDRG2 HP1BP3 SETD7 FRMD4A RAB5IF SLC46A3 MTCH2 NOP16 LPCAT2 ABHD11 GALNT11 MTCL2 LRP1 ETF1 PPP1R3B TFCP2L1 PDK1 SLC25A1 ITGB1 TMBIM4 ZHX3 KRT31 IGFBP4 SLC24A1 SEC24D CYSRT1 TLN1 PLAGL2 PSMD6 ARL1 SLC38A3 PRDM1 LGALS3 CEP20 ERBB3 RRP12 ARRDC1 PDE6D USP2 ZBTB21 ADRA2C SH3RF2 BCDIN3D ARSI TJP2 PDCD4 ZBTB2 MXD1 UBAP1 DZIP1 ADCY7 DLX1 SLC25A34 MPRIP VEZT FAM177A1 GART SAMD5 TMEM250 TRMT61A GLG1 YIPF4 TET3 SPOPL CALHM6 RCC1 OLAH SIGLECL1 CXCL2 ITGAV ALDH9A1 MTF1 FGGY ZC3H14 FKBP15 GIGYF2 CYP2E1 PPP2R3A RLIG1 PPIP5K1 SMU1 JPH1 ASL RSF1 GALNT18 APP HSPG2 PDE4DIP FMR1 MAP3K2 IL24 COX15 ENPP4 ZNF827 ANGPTL4 AP1M1 ELMO2 OR1G1 MRPL42 MEX3D ALKBH1 OXTR TRIM8 TXNRD3 TNKS2 AGPAT5 CRISP1 PDS5A PER1 SH3GLB1 PFN1 ZBTB11 SDC1 ST3GAL5 FST PPIL2 CYP4F3 PRKAA1 PAK2 ATF6 GZF1 DAPP1 EOGT PPP1R15A GLRB ATP1A1 AGO1 SYNJ2 HCCS IFT25 H4C4 PDGFRL SIT1 ARHGEF9 RTN3 THSD7A AGRN TAS2R41 CLIC2 ITPRIPL1 ADD1 CLMP KLF12 KPNA4 TUBA1C MRS2 CFAP20DC BRD2 CRB3 IFNAR2 MYEOV MYOZ2 MFAP2 HNRNPH1 SLC12A6 BCL7C VMA12 DAO CCDC93 MMP28 SYNE4 TMEM217 SLC12A2 AFDN FAM120C EIF4E SRPX PAM16 PLAC8 PPHLN1 OGG1 SRC TCF25 ATL3 VPS37C TJP1 DDR1 CST3 GGH CORO1C CD55 IFNK SSUH2 FGD2 LIMA1 CRIPT FAM174B SYNPO OR5L2 FAP MSN IL1RAP GULP1 CHSY1 HINFP COL27A1 DNAJA4 NUP88 HIPK4 MARCKS TMEM125 VWA5A CTBP1 ADARB1 ACRBP FLRT2 ZBTB43 SLC35D1 PC GCHFR MRAS NXPE3 PDPK1 CDKN2A TLL2 XYLB SNW1 IGFBP7 REN SLC66A3 SAP18 DEFB4A ATG4D TMEM229B MIDN TMOD3 ZNF682 ZNF292 ZNF362 CEP19 ATP5MC3
